Paper: PMC8082678
Gene lists read by software from the paper's tables and supplementary files (Rummagene). Names were converted to human gene symbols, whatever the organism studied; row order is not kept.

Column: fphar-12-626972.nxml--Gene
Caption: the online tool STRING and Cytoscape software, we constructed a PPI network for DEGs (**Table 5**)  Protein-protein interaction network analysis for differential expressed genes in ESCC samples based on connectivity degrees evaluationTNFAKR1C1AKR1C2ICAM1GPR68GNB4SERPINE1MMP12
Genes (8): AKR1C1, AKR1C2, GNB4, GPR68, ICAM1, MMP12, SERPINE1, TNF
